Paper: PMC5830935
Source: Rummagene, which extracts columns of genes from supplementary tables. Genes are given as human symbols even where the study used another organism, and not in the table's order.

Column: mmc2.xlsx-DiffExpGenes-Unnamed_1
Caption: differentially expressed genes between intermediate OLs and PSC-O4+ cells (all upregulated in PSC-O4+ cells) (**Table S1**)  Table S1. Number of Differentially Expressed (>2-Fold) Genes for Pairwise Comparisons between SOX10-Induced O4+ Cells (O4+), Primary Mature and Intermediate OLs, and Those Derived from the Study of Ehrlich et al. (iOLs)
Genes (698): GPSM2, TSPAN6, ZFP36L1, MAMLD1, APC, KLF11, ARFIP2, POLR2G, GEMIN6, ELF4, HEXB, CMTM6, SAP18, PEG10, FOSB, GPX4, NOVA1, KLF4, SLC27A4, H2AJ, EGR3, SPATA6, GLI2, CAPZA2, GGH, HPCAL4, ADIPOR2, TGFBR2, RPS9, GLCE, MNS1, STK11IP, ABLIM1, MPPED2, HAUS1, OXCT1, EPSTI1, CDH10, CD302, SLC50A1, NXPH1, TPX2, BRIX1, ST6GAL1, TGFB2, BACE1, KLHL2, TMEM169, PPP1R1A, PCDH15, JPH4, DAZAP1, TTC4, LHX2, KCNMB4, ARPC4, SSR2, PRDX3, LSM6, PCDHGC3, CITED2, RPS14, ACAT2, PRMT1, GMNN, MAGEH1, CCNA2, TSPYL5, NPY, S100A10, RTN1, AP1G2, CELF2, DOLK, MEST, ZEB1, NEK11, DNAJC19, DHRS7, RPL18, LRFN5, POGLUT3, ROBO2, KDM1B, RXYLT1, NME7, PRDX5, CENPN, FAM149A, NFYA, TIMP4, HELLS, CHPT1, INHBB, RNFT2, ASRGL1, KLHL13, SYT16, ELAVL4, TMX3, LZIC, SLITRK3, ITPRIP, FZD7, IL33, PTTG1, SRGAP2, SLC35A5, DPY30, RPS27, POLR1F, KRTCAP2, RPL17, SCN4B, COX8A, ATCAY, EFEMP2, TTLL7, NT5E, RASA2, DIRAS2, CDC20, FGF9, SPP1, LSM4, UGP2, TRIM9, PEX7, KNTC1, DAG1, NCAPD2, GPC4, WSCD1, RIPK1, WBP4, FREM2, AMFR, PDCL3, SLC1A3, PON2, DPPA4, KCND3, PTPRZ1, DTX3L, TMEM47, NUP42, COL9A1, NUMA1, CPSF4, VAV3, LPL, FABP7, PRCP, MED12L, MSN, SLC7A11, TNFAIP3, SYT6, SLC39A1, TCEA1, ERLIN2, EFR3B, GRID2, BLVRA, HK2, MYO16, B3GALT2, NNAT, LRCH2, WDR35, PHF11, SH3BP2, FLOT2, DAAM2, RMND5B, DCN, PCDH10, UGCG, PEX5, KDELR2, LAMC1, AP3B2, COX17, EPHX4, WDR18, GAL3ST4, KBTBD8, POLE4, LFNG, PRR5L, RPL27A, AHCY, EDNRB, CHN1, DUT, EIF5A, GJA1, CPVL, MDK, TLE1, ENHO, FBXO32, RPL37A, CTNND2, EYA2, HMGN5, STXBP6, PSMD10, POLR1H, TOP2A, ETV1, PLOD2, GPRIN1, SP100, SOX13, CD83, ZFP37, GAD1, CNTN2, ERAL1, ST8SIA1, CHAF1A, NFIA, FANCB, RARRES2, RPL30, PYGL, LTA4H, PCDH19, DCUN1D3, MEIS2, POU3F2, LMNB1, TNFAIP1, RUNX2, CCDC88A, SPA17, PLLP, TAP1, KIF20B, DHCR7, DPP4, WDR77, LIN28A, ENKUR, ASCL1, MAD2L1, SSTR1, ATXN7L3, EGR2, ATP10B, CDCA8, OCIAD2, PLS3, ABHD10, PADI2, DDAH1, B2M, TRMT112, COL1A2, ECHDC2, MYOF, ATP1B2, STARD3, NUSAP1, PCSK1, EDIL3, NTAQ1, HEG1, S100A13, RBL2, PRDM1, CREM, TRIB2, EYA1, ETFDH, KIF22, ADM, TACC2, AK4, ICAM1, DCLK1, COTL1, CHRDL1, PYGO1, SCN1A, FAS, AVEN, ZFP36, PDGFRA, TRPS1, MFSD6, NRXN1, TMEM129, NAB1, GGA3, ID2, CCL2, NDUFB3, NEDD9, CAPG, HAVCR2, NXT1, FKBP11, HMGB3, CENPP, DLX1, PRIM1, CCDC28B, CXCL3, TRIL, MRPS17, ESD, NUP160, SND1, EGR1, PBX4, NETO1, OXTR, FBXL7, ANAPC11, CPT1A, PDE8B, COQ7, STARD8, INSM1, FAM107B, SLC16A4, GNG11, SLC38A5, KCNJ8, AEN, AXIN2, ANGPTL4, VPS13B, KCNIP4, NELL2, SLC27A3, SMUG1, ERLIN1, LDB2, P2RY1, XYLB, CKAP2, CUTC, WASF3, ABTB2, MYLK, GLIPR1, CD72, DUSP5, FOXG1, CDCA7L, NDUFB10, MPDZ, SLC7A3, CHL1, H4C16, CYB5R4, PDE1C, ATP2B4, DGKH, CHRM3, GNPDA1, CCDC14, BCAT1, CHEK1, ZHX1, SOX9, STAT6, IGDCC4, TFPI, IER2, YAP1, MAP3K12, ARAF, CYBB, PAX6, PSMB5, FBXO42, PARM1, ALG5, SESTD1, PPP1R3C, TMEM101, BCDIN3D, CREB3, UBB, NENF, PSPH, CRHBP, ADPRH, EIF4E3, CORO2B, ADAM9, IER5, G3BP1, RPL9, PA2G4, CSPG4, CWF19L1, CALU, MEA1, NSMCE1, ECHS1, KLF6, MIX23, PSMB8, SOX3, CCNB1, ELOVL6, OXSR1, SLC6A1, USPL1, LCP1, SSR4, LTBP1, LIMCH1, SNRPF, IFI44, MAOA, PLCE1, CENPF, DOCK1, NFKBIE, NEK3, LUZP2, CDKN3, DUSP10, NDUFAF3, ABI3BP, BTBD3, GRIA1, CPNE8, IDE, LIN7A, PTGR1, MCTP1, RAB27B, RORA, ATPAF1, ILDR2, RHOJ, TIPARP, CDH12, ARRDC3, FGFR1, SLC41A2, DPY19L3, PRKX, STIL, WEE1, RILPL2, VBP1, UQCRQ, STK24, TSPAN5, ANXA1, IGFBP7, POLR1E, CHPF2, OAF, FMNL3, PITPNC1, PLAU, AHNAK, RELN, ACSL6, PTPN5, PIM1, LRRC41, A2M, PIGB, ALDOC, TEAD1, RIT2, TMEM100, GCA, GSTA4, PNMA2, PFDN2, FANCI, NDUFA1, LAP3, NCAN, SFRP2, SCN3A, PLK3, TMEM209, MED30, GLIS3, GLO1, CALR, ATP5MC2, FOS, ARRDC2, USP4, TSPAN12, E2F2, MRPL11, ARHGEF3, RYR3, MED22, LSM3, NEDD8, NUDT9, ABCF2, UBASH3B, NRXN3, F3, CASD1, RBP1, DCLK2, URB2, SLC1A2, DAD1, EMP3, MCM6, GLRX, TCEAL5, FGFBP3, RASSF4, VAMP3, SIGMAR1, STK3, EIF3M, PIK3AP1, PPIH, IFITM3, SNTG1, GPR143, NCS1, ARL6IP6, RALYL, DUSP1, PCDHGB7, FARP1, RASSF2, STRADA, PIKFYVE, TBC1D9, PDLIM1, NME5, LRP1B, PODN, NXT2, GSTCD, RAB3C, OSTC, MATN1, CD63, SPARC, NDP, CENPA, NPTX2, JAKMIP1, SLC2A3, DCUN1D5, SORBS1, EDF1, NTN4, ITGB8, FOSL2, RAB31, RAD51C, NDUFA8, SKA1, AJAP1, CENPQ, PDE4D, NRARP, FGF1, NUDT1, MCM2, RACGAP1, FAN1, MAP3K1, SOX21, CKLF, TOB1, ARL6, CDC25A, EGFR, SPOCK1, TCEA2, POLA1, RAPGEF4, PAK3, PLOD1, CCDC66, FGF14, FBXO5, MAD2L2, TMTC3, SPARCL1, GORASP2, KCND2, ST8SIA5, CTNNB1, EXOSC9, ANAPC5, KCNH7, PPP1R8, SLCO1C1, SNRNP25, KLHDC8A, RORB, VCAM1, RPLP0, PIGS, POGK, DYRK4, PRSS35, TMED2, ARL4C, CKAP4, HS6ST2, ATIC, COPS6, DHRS4, GRIN2C, LYSMD1, IER3, RPL12, MRPL16, BIRC2, KLF2, UXS1, COX16, PTN, HADHA, PIGF, IFT74, SPRY1, IMMP1L, TIMCC, TTYH1, KIF3C, ETV5, GINS2, ARL6IP4, PMVK, GNAL, PGM1, PCK2, EIF2B2, TPI1, LHFPL2, UBR7, CDKL5, NUF2, INTS3, LSM5, DSE, IFIT2, TYMS, MASP1, TIMP1, XYLT2, NSDHL, LIPA, GAS1, CHD3, TMEM165, TWSG1, IFITM2, HMGA1, CAV2, PFKP, SALL2, CETN3, CDC7, MAL2, NDUFA13, IGFBP2, CHST7, TMPPE, TMEM59L, GATM, KCTD11, FOXM1, CD2BP2, PRR11, CPE, NMI, LIFR, TMEM98, ROBO1, PALLD, PCBD1, GUCY1A2, MTA2, CXXC4, LITAF, SYNJ2, FAM120C, NPAS3, ANGEL1

Column: mmc2.xlsx-DiffExpGenes-Unnamed_2
Genes (217): RNF152, SPINT2, LIMD1, DLG4, SLC24A1, DOCK10, SLFN5, VPS33B, PLP1, SFRP4, EFCAB5, BIN1, PPP2R2B, BBS5, BACH2, RNF123, KDM3A, ELF1, TALDO1, SLC2A13, SHANK2, BCHE, KLHL21, PPFIBP2, DPH1, JMY, RGS7, HEYL, MITF, EEIG1, LRP2BP, EXTL1, MYO1B, GNRH1, SH3RF3, SERINC5, BMP4, ATG4B, RIMS2, AGPAT4, PHACTR3, RRAGD, PTGES2, CADM4, MLXIP, SLC8A2, SORT1, PRRC2A, ANKRD37, RCAN2, FRMD5, ERCC6L, KIF5A, FASTKD5, TMEM163, CCDC127, RHOBTB3, KDM6B, SGCD, GRIN2A, LSAMP, NDE1, RAPGEF3, POMT2, PPFIBP1, ITPR2, PDPK1, PSD2, TNS3, CDK18, SLC7A14, TMEFF2, CABLES1, DUSP28, TMEM108, TUB, NFASC, HIPK2, TSTD2, LIMS2, SEMA4D, PFN2, MAFG, FYN, CRB1, FRMD4A, PRKAB2, SNX30, RNF216, LRP11, DCT, DMPK, NOVA2, APLP1, SEMA6D, SSBP3, VASH1, REP15, HBS1L, RASL11A, CCDC51, TAF4B, PTGDS, ESRRA, ATG2B, SLC6A8, LRRTM2, WNK1, DNAJB12, KDM6A, RUNDC3A, CLIP3, JAKMIP3, CREB3L2, PKP4, KHDRBS3, SHROOM4, UBE2QL1, GLUD1, CAMK2G, ERBB3, LGR4, PRKG2, NACC2, SIRT2, PLEKHH1, PRKCZ, SCN8A, CLSTN2, ABAT, ADAM23, DNMT3A, PDE3A, VPS18, KCNIP1, PCSK4, RAPH1, LYSMD3, SEMA3D, IQSEC1, TNRC6C, HIF3A, LRCH4, SYT13, IL17D, KIF13B, CYP7B1, CAMK1, ANK3, MBP, PLAAT3, DDX25, DCC, MAP3K3, SIDT2, RAB33A, CNP, ANGPTL2, SLC18A1, FLCN, RPP25, DENND1B, MED10, ARMCX3, IGSF11, GADD45G, JARID2, CPAP, MYCBP, ATP7A, UAP1L1, PNKD, KCNS3, ZDHHC9, FAM13C, NINL, THRA, POLB, COX18, PCDH7, ST8SIA3, POMT1, TXNRD1, STOX2, NCDN, CYTH1, OSGIN1, IGF2R, SH3KBP1, PDZRN3, TMOD1, WASF1, PIP4K2A, EPHB1, KLHL24, UNC93B1, PHF7, BCL2L2, MBNL2, CTTNBP2, TNIK, GLRA3, SGTB, CCDC146, INA, SMOX, MSX1, MTMR7, SLC1A1, ZMIZ2, ADSS1, WFS1, MYO5A, TGFBR1, KANK1, DENND4A, RNF13

Column: mmc2.xlsx-DiffExpGenes-Unnamed_3
Genes (240): RDH10, NRP2, BGN, SYNPR, VCAM1, EDN1, DAPK1, KIF21A, CHRDL1, ELF4, B4GALT1, KCNQ3, GASK1B, WIPF3, ITGA5, GAS7, FLNC, PLIN2, FSTL1, ST8SIA4, CYFIP1, COL1A2, PIK3AP1, LRIG1, PLIN3, LGALS3, CLIC1, SFXN5, CRHBP, IQGAP2, NFKBIZ, HAVCR2, GLI2, PPP1R3C, SP100, S100A6, NMI, THBS1, PRDM1, BST2, CD83, GABRB1, CSRP1, SPP1, ADRB2, CNTN2, IRAK2, PLS3, GBP2, MND1, NRCAM, LAMA1, S1PR3, COL5A2, ANXA2, NIBAN1, A2M, IER3, GPRC5C, GLRA3, HEPH, PTGDS, CXCR4, HOPX, GJA1, IL13RA1, HBEGF, ADM, PDE1A, CEBPD, CXCL2, CCN2, SPARCL1, PAM16, LFNG, GAP43, ZFP36, LYN, SLA, EPSTI1, CASP7, MOXD1, HSPB8, TMEM47, RGS6, ITGA6, RASSF4, OAF, DOK5, PDPN, LCP1, NKAIN2, LHX2, OAS3, DCN, SFRP4, GCNT2, GRM3, STOM, NR4A2, KCTD12, SNCAIP, TIFA, BLVRB, CEBPB, ADCYAP1, PHYH, PDLIM1, NQO1, TNC, FGF13, ANXA1, WFS1, RORB, SP8, MGST2, UBASH3B, VRK2, RGS16, GABRA4, CAPG, CD36, KLF5, COL4A1, NECAB1, RARRES2, JUNB, RYR3, LRIG3, SLCO1C1, IL33, CALB1, S100A10, LEF1, HOMER2, PSRC1, F2RL1, NID1, CHRNA7, FN1, PENK, TAGLN2, KCNJ8, PLAAT3, CCL2, BHLHE40, ELOVL2, ALDOC, EMP3, SLC32A1, CPVL, TGFBR2, TNFSF9, LAMB1, ENC1, TEAD4, SORBS1, GPC4, FRMD4B, MAMDC2, TNFAIP3, LIFR, GADD45B, MET, CHL1, CCN1, RBPMS2, S1PR1, S100A13, PMAIP1, ROBO2, MAPK4, RGS10, RGS20, PLAU, SLC2A3, NRG1, TMEM108, IFITM2, F11R, IQGAP1, PACSIN3, GLRA2, NPY, ITPRIP, GPR37L1, TIMP1, CDKN1A, RAB13, IFI44, VAMP8, ELAVL4, TNFAIP2, IGFBP7, SST, BHLHE22, RND3, PSMB8, ERBB2, ACACB, AK4, TPM2, WWTR1, RFTN1, PLCG2, LPL, SLC7A11, AXL, NDUFA7, UNC5D, OCIAD2, TRIM47, GPX3, TMEM144, COL4A5, YAP1, UBE2QL1, ACOT2, PMP22, PAX6, HHIP, FAM107A, CNTN6, RBM47, EDNRA, KLF2, S100A16, DLX1, ATF3, SOCS2, CD44, FGGY, RHOJ, ARX, IFITM3, ABCA1, PRDM16, ANKRD37, IRF7, F3

Column: mmc2.xlsx-DiffExpGenes-Unnamed_5
Genes (507): RPL18A, APEH, GTF2E1, HHIP, ACAT2, RGS20, GPX4, FGFBP3, CCNE1, NHSL2, TTC4, RHOBTB1, ACSS1, CARHSP1, PTGR1, WDR54, CRABP2, POU3F2, SOCS2, PFKP, S100A13, TPX2, CKB, MSI1, CXCL3, MAL2, LRIG3, GLI1, MOV10, MET, HES5, BSCL2, MYCN, DSG2, TGFBR1, CDK6, SLC37A4, NID1, MTHFD2, NUDT10, CMBL, TIMP1, WDR77, PAICS, TMEM107, MAD2L1, DPP4, CENPN, ITPRIP, RPS9, SLC2A3, GABRB1, PLK2, RPS14, NDUFA7, POLE2, MAP2K3, FANCG, UNG, LCP1, BCAT2, OAF, LAMA1, PDLIM1, LITAF, RPS10, EFNA5, TSPAN18, TXNIP, PRDM1, RUVBL1, MDK, GRIN2C, NRARP, GLI3, UBE2L6, GAS1, TMEM97, GPR143, SNCA, CLIC1, AKAP12, PHB2, PIK3AP1, CD14, ZC3HAV1, NELL2, FSIP1, TKTL1, STOM, HAUS8, MTHFD1L, TYMS, HYAL2, SARNP, RPL22L1, CDCA7L, HDAC9, FAM161A, CENPH, CCNB1, F2RL1, PARS2, CTSC, IQCK, MCC, SYNPR, NAB2, NPY, NET1, PCSK6, PPP1R1A, FBXO17, AGBL5, FANCI, CHAF1A, ATP11C, TRIM59, NT5DC1, BOC, TIFA, NUP37, VRK1, MYO1D, CEMIP2, PRSS23, IER3, CCDC85C, BLVRB, CHRNA7, FGD4, GPX7, DAAM2, CTDSPL, ARHGAP6, S1PR1, GABRA4, NFKBIA, SMS, F3, PRR5L, RASL11B, TEAD4, SUV39H1, NCAPD2, FBL, PMAIP1, TES, MBNL3, THG1L, PFAS, ETFB, SLC7A11, RPL17, B4GALT6, CENPW, IGFBPL1, GABRG2, ZFP36L1, TMEM42, PRPS1, METTL1, MCM2, ESYT1, DCXR, NUDT1, CKS1B, PNP, TRIM28, EIF4A3, ITGA5, SNTB2, FANCE, LMO3, BGN, ANLN, SLC29A1, CEP55, MCM6, NUDT11, FGF2, RPA3, AK4, RPS17, SNRPA, BSG, BLM, NAALAD2, BCAT1, CXCL2, MID1IP1, FZD3, EDN1, PENK, SLA, RPL29, ARL2, B4GALT1, PLAU, PHGDH, DCTPP1, HMGA1, GPN3, BHLHE22, GGH, PDE5A, F11R, LRRC17, BMPR1B, ARRDC2, PTTG1, PAM16, LSM6, GPR19, SMO, RPS11, CDCA7, TPI1, SYT2, CHN1, PLAGL1, TGFBR2, RBPMS, SP100, DRAM1, TMEM47, KLF10, CNTFR, FN1, GLI2, GUCY1A1, HELLS, FGFR3, SLC39A1, GFRA1, NRG1, NXN, ADAT2, AHCY, RPS5, CNTN2, ZIC3, LHX2, NHS, PLIN2, HEYL, PSAT1, RORB, RPL13, CARM1, MAD2L2, SPA17, GINS2, ECI1, MYCBP, FZD9, MAGOHB, OXTR, ELOVL6, CCL2, VANGL2, CHCHD4, CKS2, FOSL1, EMD, KIT, CCDC69, B3GNT5, COTL1, SINHCAF, SLC7A3, SLC1A5, RPS2, UGCG, CTSH, PTX3, DUSP5, KIF15, NDP, SREBF1, ALDH1B1, P2RY1, PCK2, WASF3, PAK1, EYA2, TPD52, PRSS35, NRCAM, SH2D4A, RPRML, HEBP1, ALDOC, TBL1X, RPS15A, HK2, SNRPF, FOXC1, FGFR1, ALKBH2, EPSTI1, KIF22, ARL6IP4, ADCY7, RPS16, PAX6, ACAD11, ADIPOR2, ALDOA, RPS6KA6, NLE1, ASAP3, PROS1, RFWD3, VAMP8, TMEM209, SFRP2, YAP1, LMNB1, GPT2, KNTC1, PRDM8, SLC4A11, TKT, RPL21, RPL18, PSME1, SLC16A9, DDIT3, SVIL, TXNDC5, ZBTB16, RPLP2, SLC7A2, CPVL, GCSH, CAMK4, ADM, ACTN1, IKBIP, KBTBD8, ECHS1, NIBAN1, SST, MYO1B, IL13RA2, ATF3, CCDC34, TMEM216, NME7, PIM1, LIPG, SMYD2, PHF13, CUTC, MND1, FGGY, FKBP5, GAPDH, KLF11, LDB2, CXCR4, PLAUR, MSX1, TEAD2, CCDC18, EEF1E1, IPO4, FANCB, NEFM, UNC119, GRTP1, GPAM, PLXNA2, RASD1, DNAJC2, PYGL, IDH2, LFNG, FAM107A, CLIC4, FGF13, FGF9, TPM4, CTNNAL1, LSM11, ACBD7, EZR, RPS19, NOTCH3, CTH, RARRES2, NXPH2, ADRB2, POLR1E, MRPL14, FBXO5, AXIN2, GREB1, SMAD3, DDIT4, FBN2, RNF43, MCM7, ACACB, PSMC3IP, PAMR1, TRDMT1, RPS27, NXT1, MCM4, CASP7, LIN28A, PIGA, FOXG1, RPL36, RAB13, KIF20B, CHRNA5, PDPN, OTULINL, STARD4, IL1RAP, ELF4, IGFBP3, ABCC4, CRABP1, EIF4E3, ERBB2, PRPS2, CYP27A1, ACTL6A, ADSS1, ARID3B, EMB, CDK2, CDCA8, RGS10, PTCH1, EMP2, CHRDL1, DPYSL5, LPL, PSMB7, PRIM1, CCNE2, LGI4, CLDN1, ADRA2A, CPS1, LEF1, PROM1, PFN1, ICAM1, RBPMS2, ENPP1, IQGAP2, RPA2, TFRC, HEBP2, P4HA2, CCDC138, PTPRF, CAMKV, PCBD1, EFNA4, FRRS1, SOX3, MERTK, CSRP2, LYN, PGM1, VRK2, THOC6, POGLUT3, GMNN, PCDH18, ATP5MC2, SYTL2, FZD7, POLA2, LAP3, PTPN13, ENTPD7, PRKCQ, PLCG2, SSX2IP, RFC2, NTAQ1, PLS3, PTER, GFPT2, FGFRL1, CCNB2, SP8, SLC2A1, TLCD1, PCNA, TIAM2, LGR5, VAV3, SLC3A2, ARL4A, ENO1, COBLL1, LSM4, FST

Column: mmc2.xlsx-DiffExpGenes-Unnamed_6
Genes (282): PLLP, CCN1, DPP10, BAMBI, MAGI2, APLP1, PCDH9, NPAS3, RYR3, SORCS3, CADM1, MFAP3L, SYNE1, NT5E, PTGDS, HAS2, OPCML, GPR158, NLGN1, B3GAT1, LUZP2, ELF1, ST3GAL5, IGSF11, SLC7A14, RTKN, CSMD3, HEY1, CNP, SH3GL2, GPC5, GPR37, MYT1L, NFIB, UNC79, NRXN1, FOSB, CELF4, EPHB1, NDRG4, CCN2, NTM, RUNDC3A, PLXNB1, INA, KCNS3, FRMD5, SGIP1, ANXA1, PKP4, DOK6, SLAIN1, DCLK2, PCDH10, SDCCAG8, KANK1, PCDHGB7, SEMA3A, PHYHIPL, RPH3A, ZDHHC9, SGK1, ERBB3, SLCO1C1, KCNH8, PDE3A, DCN, NR4A2, NCAN, PLEKHB1, FAM131B, EDIL3, RAB33A, FRY, FAM168A, PAG1, SLC2A13, DSEL, ATP10B, MRPS25, DGKB, FMN2, SLC15A2, WASF1, DMD, LRFN5, TSPAN7, PGAP1, TGFB2, LPAR1, ATCAY, CORO2B, SCG3, RASSF2, IDS, MOXD1, FAM171B, SLITRK2, LRRTM2, FRMD4B, SPARCL1, MFSD6, CNTN3, MYOF, ANK2, NEO1, SLC6A1, TNIK, DUSP10, SCN3A, FYN, SLC24A2, DOCK10, ASTN2, NRSN1, NETO1, SLC24A3, MAML2, CDHR3, OPHN1, GASK1B, PLP1, NMNAT2, CNTN1, PLCB4, GABBR1, SNAP25, SAT1, KHDRBS3, PRKCA, ANGPTL2, TAGLN2, RAPGEF4, DNM3, SPOCK1, PHACTR3, PPFIA2, MTMR7, SLIT2, IPO13, TOM1L2, CREB5, ZCCHC24, TMEM196, NTRK2, PLEKHA1, SHC3, NCAM1, ADAM23, GRID2, TRIM9, JMY, ITPR2, KCNJ10, RHPN2, SCRG1, GNAO1, ARHGEF2, ERC2, HTRA1, SSH2, MDGA2, LRRC7, GPM6A, HSPB8, NTRK3, PGM2L1, LSAMP, GLRA3, NAPEPLD, BCAN, PAQR6, SIRT2, ANXA2, ST18, CADM2, ARHGEF6, CRB1, EEIG1, PRKCB, CADPS, GATM, CTTNBP2, ATP1B1, DNAJC6, DKK3, CHL1, NFASC, GALNT13, GAL3ST4, CD200, TMTC1, PAPSS2, DPP6, MBOAT2, SEMA3D, FSTL5, CADM3, CACNA1E, GRIN2A, CENATAC, PDE1C, TMOD1, PTPRZ1, SGCD, DDAH1, SLC31A2, PON2, CDH13, MMP16, SOX9, ETV1, PCDH11X, UNC5D, SPON1, RGR, NDST3, ANK3, AFAP1L2, LHFPL3, PDGFRA, CLIP3, JAKMIP2, GABBR2, SLC1A1, ITPKB, AP1G2, NOVA1, KCNMB4, PTPRE, NLGN3, GRIA4, TNS3, RFTN2, FEZ1, LIMCH1, PLXDC2, ARHGEF3, AGPAT4, FGF1, LAMB2, ABCA3, GRIA2, ARPP21, MAPK4, PCDH7, RAB3C, MBP, PTPRO, GPR17, RPAIN, SH3KBP1, ANKS1B, SYT1, RNF144A, FBLN5, CCDC66, GRIA3, PMP2, GNG3, PPP2R2B, RHOJ, DLGAP1, CD44, ITGB8, TMEFF2, PACRG, PDZRN3, CLIP4, PMP22, BCHE, CNR1, ABAT, SHROOM4, NR4A3, LRRTM3, SCG2, SH3GL3, KCNA2, LRRC4C, ELMO1, SLITRK3

Column: mmc2.xlsx-DiffExpGenes-Unnamed_7
Genes (786): KCNH7, KAZN, SYNM, PMP22, TAP1, UNC13A, EFEMP2, GPR137B, FAM171B, MOXD1, SPRED1, NLGN3, TEAD1, DHCR7, GLRX, ST8SIA1, PIGM, RASSF4, SYT17, IL6ST, CHL1, KIF3C, FAM181B, MAP3K12, FERMT2, LRRC41, VAMP2, DNAJB5, EGR3, RAB31, CENATAC, SH3BP2, FABP7, PMP2, CNIH3, INSM1, SLITRK3, SLC35F5, NAV2, ANXA2, CACNB2, CADM2, TBCK, ID2, PTPN5, WDPCP, GRM3, ZHX2, DKK3, TANC1, CELF4, CELF2, GALNT13, TJAP1, NRP2, COX17, ACSL3, AP1G2, C1GALT1, GNG4, SPG11, CNR1, CSMD3, PLA2G4B, CKLF, MYOF, TBC1D9, PDGFC, ERC1, APPBP2, SESTD1, SLITRK2, PFDN2, BBS10, SCFD2, ENHO, ERGIC2, OXCT1, CSAD, NXPH1, DYNC1I2, NTNG1, FAN1, PGGT1B, SGK1, KLF6, TMEM169, USP4, EYA1, NDUFA8, CALR, RTKN, CDC25B, TRIM9, ITPKB, CAMK2N1, EMP1, TSPAN31, BEX4, LAMA4, FHL1, NDFIP1, RNF146, PHF11, PIKFYVE, AMFR, EPN2, DOLK, FMN2, PIGF, FKBP11, SLC1A2, GPM6A, TRAPPC3, RXYLT1, PRPSAP2, TMTC3, PEG10, NFIB, GRIA3, ITGB8, CHD3, FBXO8, SLITRK1, SLC35F1, RSU1, SORBS1, ATCAY, CACNA1C, PMVK, MEIS2, TNFAIP3, ACTR10, SOX9, ANKZF1, NTN4, DUSP10, PHYHIPL, LAMB2, ETV1, FAM199X, TMEM131, CPE, SGCB, GPSM2, ZDHHC21, FARP1, KLHDC8A, SFXN5, LYST, GLIS3, HEY1, ARHGEF3, NEDD4L, CLSTN1, ARF3, INSR, HTRA1, KCNIP2, ULK2, B2M, ETFDH, KCNT2, CDH13, FAM131B, BCL11A, AJAP1, LPL, NFIA, TMCO1, TAGLN, ABTB2, NSDHL, LHFPL3, GNA12, NAB1, MTMR11, CYB5R4, SLC35A5, MYLIP, LPXN, FGF1, SH3RF1, ELAVL3, COX16, CHRM3, KLHL28, TRIL, SARM1, RTN1, DDR2, BIVM, ASTN1, PHLDA1, NEO1, PPP1R11, ATP6V0B, STAT3, RWDD2A, TSHZ1, CRHBP, SPON1, CRIPT, SLC1A3, WBP1, SOX13, NRIP3, TRAPPC2, NLGN1, SSR4, PPP1R9A, KLHL13, LANCL1, ASTN2, EGR1, COX8A, VBP1, SPRY1, MTA2, ITGA7, CDKL5, EGR2, ITM2C, LRP10, ZEB1, RAB3C, GUCY1A2, GPM6B, A2M, RORA, FAIM2, ARID5B, CCDC28B, SLC24A3, STMN2, CEPT1, EXD2, MRPS18A, PDE8B, PDE1C, TRAFD1, SEMA6C, NMNAT2, MARCKS, NIPAL3, RNFT2, TMEM130, PLXDC2, NPAS3, ACBD5, IFITM2, PSEN1, ELMOD1, FAS, CDH10, EML4, FLRT2, B3GALT2, STXBP1, NTM, GLIPR1, ASRGL1, PPP1R1C, DNAI4, SLC16A2, PRRT2, ADAMTS4, NDRG4, CYB5R1, SPATA6, DPY19L2, PLAT, SOX21, ABCD3, PTPRZ1, GPR158, LAMC1, LRRK2, CREB5, GSTA4, SHC4, KLHL2, DBI, CELF5, NFYA, AP4B1, WWC1, GNG3, BPNT1, STX12, SMARCD3, PDE4D, NCS1, OXTR, SPARC, TIMP4, FAM3C, PLEKHH2, AKAP7, ANK2, HIP1, NT5E, NETO2, ANGEL1, SNF8, CASD1, PADI2, COBL, LRCH2, CD47, NRN1, SLC31A2, STXBP6, LYSMD1, ID4, ARAP2, SRGAP2, IFIT2, SLC9A8, PLEKHB1, PITPNC1, MRTFB, FLRT1, RAB14, NRXN1, GABBR2, PRNP, GNPDA2, ATL3, SLC35A1, RAP1GAP, HLF, DLL3, DDAH1, PCDH9, SPRY4, CSPG4, TFPI, MEST, COL9A1, RBL2, MED30, NEDD9, VPS26B, CCDC88A, SLC15A3, CD44, PCDHB12, ILDR2, GRIA1, ETV5, PRPF38B, TAGLN3, AHNAK, THBS1, ELMO1, TSPAN11, SCG2, ACVR1, CD63, SYBU, TENT5A, RNF141, HAVCR2, SEC61A2, TEX2, DTNA, PGM2L1, CTNND2, VPS13B, CORO2B, PTEN, NCALD, PCDHGB7, SH3GL3, TRPS1, MEF2C, SEL1L3, SCOC, ARFIP2, CHST7, USE1, CADM3, NDUFB6, UBA3, RABEP1, NFIX, BCL6, MRPL16, MIF4GD, BRD8, RBP1, FBXO32, PODN, ATP1B1, DCLK2, GSTK1, DSEL, AP3B2, DUSP1, NUMA1, TMEM59L, GRID2, FOS, GEMIN6, RUNDC3B, SUB1, LPCAT2, OPCML, GNG2, ATF7IP, CCN1, SAT1, SESN3, GABPB1, GABRB3, ADAM9, IER3, FOSL2, PCDH19, URM1, AKTIP, ENKUR, TNC, DOCK1, GDAP1, NEK7, RGS4, PCDHGC3, PARP6, MFSD6, KCNIP4, BCAN, MAGEH1, FAM135A, STRADA, PPIH, GAB1, COQ7, FBXO42, PTN, VCAM1, CDH12, CLASP1, TTYH1, LRRC4C, TTLL7, NEK11, EMP3, TMEM100, FMNL2, EGFR, MAGED1, TM2D3, NR4A3, FCHSD2, PON2, MYO6, RIC8B, WSB1, PCDHB10, ATP2B2, UNC79, CNTN1, TOB1, HPCAL4, MAPK4, ST18, WSCD1, SPARCL1, TRIB2, ITIH5, PCDHGC5, KATNAL1, PLOD2, NAP1L3, SALL3, ING4, MCTP1, NNAT, CUEDC2, SLC27A4, LPAR1, POGK, CPNE8, RNF10, MPDZ, RHOB, TSPAN12, EHD3, ZFP37, LDLRAD3, SCN3A, DCUN1D5, SLC16A4, FAM110B, USP24, TMEM175, LHFPL2, GNAL, ENOX1, SLC24A2, CD200, TNFAIP1, SYT1, GLRB, NTRK2, CAT, MEGF8, UGP2, PLCE1, BACE1, MAGI1, SLIT2, PROX1, FAM168A, SCN3B, RYR3, JPH4, TPX2, PCDHB2, SLC38A6, TACC2, CREB3, CAPN5, LUZP2, PARM1, TSPAN6, TYRO3, TSPAN5, KCNMA1, CPEB2, UQCRQ, MAMLD1, TLE1, MAMDC2, HECW1, LGALS3, NOVA1, GNB4, CCN2, TGFB2, ADAM22, TIA1, BIRC2, ARHGEF6, PACRG, SCN1A, MMAA, APC, USP54, PCDHB5, SLC4A5, IFITM3, DNM3, DYNC1I1, MPPED2, RO60, FREM2, DHRS7, ADIPOR1, RALYL, RAP1A, UBASH3B, SALL2, LIFR, RND3, FLOT2, JUN, GON4L, PLLP, CACNG4, DUSP6, MMP16, CALB1, XKR4, TRNP1, RFX4, FLRT3, CDK17, LRP1B, ARHGEF2, KCNA2, CLVS2, RGS6, MFGE8, D2HGDH, KCNIP3, DPY30, PLSCR4, FIGN, CHPF2, GJA1, GAD1, HAS2, POFUT4, CITED2, ACSL6, PDGFRA, ZMAT1, IFI44, SNCAIP, TMX3, GPC5, CD36, KCND2, NAGK, SDHB, LBH, HAGH, GLCE, DGKA, SLC41A2, LMBRD1, SNAP25, ZCCHC24, SLCO1C1, STARD3, DNAJC6, SH3GL2, MRPL24, ZFP36, DIRAS2, DAD1, ATP2B4, ADORA1, DEDD, CASK, VPS13D, NDUFA13, IER2, EDNRB, EPHX4, KCND3, ZER1, RELN, HS6ST2, PTPRJ, DISC1, PTPRE, MAN1A2, NUDT9, NUDT3, NDUFA1, RIT2, GABBR1, ABCA5, NKAIN2, MDM4, TSNAX, CCDC81, RAB27B, MED12L, PARG, STK32B, GATM, CAP2, SOX2, NCAN, SYT4, PLEKHO1, OPHN1, IGFBP7, JAKMIP1, BSDC1, TMOD2, DPY19L3, RAPGEF4, TMEM165, CHPF, NR4A2, FRY, INHBB, LIN7A, ETNK1, PTPN4, DCLK1, FAM120C, CCDC66, EDIL3, DCN, PCDH10, KDM1B, SLC6A1, NOL4, SUSD1, ST8SIA5, XYLB, CALCRL, DCHS1, DLX1, GNG11, CREM, CXXC4, SHC3, DPP6, PTPRD, TRAF4, COQ6, RXRB, MUS81, CD81, AMY2B, PCDHB13, ASCL1, PTK2, DNER, ATP1B2, RNF19A, FBXL7, UBE2E2, FEZ1, NETO1, POMGNT1, ATP10B, PPIL6, FNTB, RNF180, SPOCK1, ASB8, INTS3, MAOA, ANXA1, FBLN5, AKAP6, SORCS3, CAPZA2, CDH11, BBS2, SCN4B, CDK20, SEMA3A, SYT6, FURIN, PLXNB1, CSF1, KCNMB4, DSE, NTRK3, FOSB, SYT16, RUFY2, VWA5A, SNTG1, ACADVL, LY6G5B, NEK6, GRIA2, RMND5B, ZBTB25, CHPT1, FBXW7, UBE2Z, NDUFAF1, NME5, DAG1, GAL3ST4, DPPA4, SCG3, SLC37A3, LRFN5, FGF14, NUP42, PCYT1B, GIGYF2, FAM107B, LIMCH1, DZIP1, SPP1, TULP4, ARHGEF4, SDCBP, IDS, RHOJ, RIPK1, MYO16, RASSF2, RAB5C, SLC49A4, AHSA1, CAMTA1, PCSK1, MAP3K1, PCDH15, TOP2A, MASP1

Column: mmc2.xlsx-DiffExpGenes-Unnamed_8
Genes (735): AFF2, NAGPA, BSG, IQGAP2, FBXL2, TOX2, MAFG, NRBF2, GRB10, CD276, MRPL22, RGP1, AFMID, WFS1, ANLN, GPR19, NUDT15, ETF1, TRPM8, SH3RF3, TAF6L, GPR137, SRFBP1, LUZP1, FOXRED1, POLR3C, SNRNP48, DCT, NFYB, PELO, DDB1, TCOF1, RPUSD4, TAF12, CTNS, VPS18, ANGPT2, CCDC34, FAM161A, GPR37L1, CHRDL1, CSNK1G2, OSGIN1, MAPK7, POFUT3, NXPH2, TMEM168, TRIM59, MKKS, AGTPBP1, NCKIPSD, EDN1, CRABP1, KEAP1, SNED1, ZWILCH, MARS2, POLR1G, XPO5, F12, LIX1L, KIT, HK1, ZBTB48, HEBP1, HBS1L, CAMK1, FRRS1, TXNRD1, GUCY1B1, MANBA, BLVRB, ATP5F1D, SLFN5, ESF1, NCOA2, LGR4, SLC38A1, BRD4, PREX2, RAMP2, NPM2, LRP2BP, RGS20, RSAD2, FGF13, PRSS23, ANP32B, DUSP22, TMED9, VSIG10, SCMH1, SH2D5, OCEL1, SMARCD1, SNX21, GLMN, LRIG3, PER2, SWI5, DDX28, PIGC, DDI2, KIF14, TTC12, NRF1, EGLN2, NUDT11, DYM, CEBPB, BOC, COPS7B, SLC22A4, PTH1R, PTCHD1, CYB5D1, GEMIN5, SLC6A8, PRKG2, THAP4, CTDSP2, ARL15, DYDC2, PABPC4, RHBDL3, GLI1, GPT2, EIF4G1, BCAR3, POU2F1, HES5, BST2, ESYT1, PRKAB2, SPTY2D1, VKORC1, SACK1D, OTOGL, SIAH2, HINT2, PTGES2, PLXNA2, MSX1, INF2, PIK3C2B, SLC18A1, DNAJA4, NEK4, LRCH4, SPINT2, SIRT1, TCF7, HS3ST2, PNP, CYP7B1, NEFM, SH2D4A, FZD6, GPR173, ZFP82, ATP1B3, TMEM128, TARS1, PHF7, ARL4A, SLC35D1, IPO5, ADSS1, DNMT3A, SETD1A, ALG14, TXLNA, MBNL3, TBC1D13, MKNK2, DDX19B, ERBB4, FAR2, PAPPA, CD14, BHLHE22, RPS6KA3, SLC38A2, SEC24D, AP1M2, EFNA5, RPS6KA6, UAP1L1, MCMBP, CMTM3, TPD52, NAT14, SSBP3, BPHL, DALRD3, GLUL, PTPN23, TGDS, BCL2L2, LIN52, PPRC1, XRCC1, CARS1, ANP32A, MID1IP1, SRGAP3, BRD9, EIF2D, ANKS6, SYDE2, EXTL2, ELOVL4, CTH, PAM16, IL17D, MTF2, AP3M2, PRDM8, EBPL, AURKC, TRMT2B, GPATCH1, CAMK4, H6PD, EDA, CPS1, SURF6, EDC3, LTBP3, ACTN1, ALKBH4, ADAT2, ACO1, CCDC127, LHX6, PPM1H, TNPO3, USP53, ZCCHC8, CALML4, NOP14, AEBP2, JAKMIP3, RBPMS, TIMM10, ALDOC, BCAT2, SFMBT1, SURF2, PDPN, CASP3, NTAN1, TXNIP, TMEM11, USP40, DDX25, PHF10, ACSS1, SMAD6, RP9, TMTC1, LNPEP, NAF1, PPM1E, MOCS1, CLIC4, SVIL, PSAT1, SMOX, SLC29A1, RNLS, LYSMD3, ABCC4, FGFR3, GGA2, RXRA, LMTK2, NDUFB11, EFNA4, OTUB2, AP2A1, DCUN1D2, TSTD2, QTRT1, SPAG7, SLC7A5, MRPL34, ZBTB24, RFWD3, SLC44A2, SLC25A5, NUDT14, NUAK2, PGAM5, BMPR1B, NOVA2, DTX3, IL17RB, FOXC1, COX18, SARS2, TGFBR1, SNX33, DDX31, DERA, NDE1, EIF3B, PARD6G, PSME4, EFNB1, LXN, DDX27, DNAJC24, ARL3, TBL1X, GLRA3, PGRMC1, POLB, FILIP1L, TRPC1, CARHSP1, SLC20A1, ESRRA, RASD1, HIF3A, DDX41, NINJ1, NAAA, ESYT2, SLC24A1, CIAPIN1, SLC6A6, NIBAN1, EPAS1, SLC4A11, IMPA1, KATNAL2, LEF1, LIG3, RASL11A, YARS1, MORN4, BMP4, ZW10, GUF1, NET1, RPS8, SESN2, CDK18, PIAS4, TACO1, CTSC, RFXAP, PROM1, SLC1A5, AP1S1, BBS5, IMP4, PLCG1, GTF2E1, DHTKD1, ST8SIA3, MAP6D1, BACH2, BGN, GFPT2, EMB, COX10, PINX1, VRK3, GPX3, ASPSCR1, HPS3, MED10, SLC2A3, DYRK2, WDR54, TMEM38A, JPH1, RNF8, SLC2A1, TCF3, SLC7A11, PROCA1, NMT1, WRAP53, EXPH5, SHANK2, NT5DC1, ESCO1, GNB5, HEYL, NDUFC2, TCTN2, B3GNT5, REST, NLE1, PLAUR, SYNPO2, POLR2B, DCAF4, CREB3L2, CABLES1, MND1, GRTP1, KLF15, CSRP2, DNAJB12, PPFIBP2, NSUN2, RAB4A, PLA2G4A, VPS33A, ACACB, DNAJC11, RBM15, MBLAC2, EZR, ZBTB16, DDIT4, TSPAN33, ASPH, RRS1, DNAJC2, FERMT1, MYCBP, DBNDD1, MUTYH, HOOK1, MTUS1, RALGPS2, TRUB1, PPID, POPDC1, CCNE1, L2HGDH, ATF1, FKBP4, LARP1, AP1AR, RNASEK, KIF7, MECOM, PHYH, ANAPC7, DPYSL5, ACBD7, TOX, ERCC6L, TTYH2, LDB3, PEMT, BICD2, STOX2, MOV10, TFB2M, ADNP2, RAPGEF3, PIGA, DCAF12, TUB, GLI3, S100A6, ENTPD3, PCDH18, CHD1, SLITRK5, CYP2R1, IFT122, SYT2, ATG4B, ESAM, SYTL2, DNTTIP2, HACL2, LRP11, PIGW, MYO1B, GAPDH, TNFSF9, RCC2, SDC1, IQCK, UBIAD1, BCAM, UBE2QL1, TAF11, COQ3, ASS1, DAAM1, ENO3, PLCG2, PHF13, EEIG2, NHSL2, OXNAD1, MUL1, SFRP4, SIRPA, NUP54, ENGASE, LAMA1, TEAD4, RPS7, UBFD1, ZBTB2, PMAIP1, ARMCX1, ATG3, PLAAT3, PLIN2, GCNT1, PPM1G, FAM107A, PIR, SFMBT2, ERF, DLK1, GALT, FZD1, TMCO6, SNX15, FGGY, BSCL2, GREB1, UNC93B1, CCDC51, ENTPD7, CYTH3, CNRIP1, SIVA1, SREBF1, OSBPL1A, ANKRD37, KCTD14, NOP2, S1PR1, POC1A, TMEM79, BCORL1, LRBA, CDON, HHIP, MTO1, H2AX, TSPAN18, NFKB1, VAMP8, GNL2, GFRA1, LAGE3, PTER, COBLL1, CAMKV, CBX4, LRRC1, COPS2, NHLH1, INPP5A, APAF1, ALMS1, PGD, PHGDH, NPM3, LIMS2, AIFM1, SDHAF1, ASB13, IQGAP1, IGF2BP3, MASTL, SRSF7, MAGOHB, CARD14, ALDH1B1, MRRF, RPA3, CGN, RGS10, SLA, AP2S1, FMO4, FASTKD5, RSPO3, RPL29, SCUBE2, HSPH1, LGR5, TMEM216, TOE1, RNF32, F11R, AK4, UBE2L6, DNAJC8, HOMER2, STOM, PBX1, PLEKHF2, TCF19, EBP, BRI3, ARF5, GPN3, EEF1E1, PRKAB1, PTCH1, ALDOA, SUV39H2, FERMT3, NAT10, RIPK2, LRRC8D, CHRNA7, PTPN1, TMEM39B, ARRDC4, CRY2, ENPP1, LYN, SERTAD1, GULP1, CLDN1, LONP1, FASTKD4, HNRNPF, KATNB1, AMMECR1, MED4, FLCN, HMGCLL1, TBC1D16, SMYD5, ITPKA, ST3GAL4, TMEM107, POLD2, TEX261, HES6, FAM50A, TMEM45A, RNFT1, E2F4, VRK2, GABRG2, ULBP1, LNX2, NFKBIB, MAZ, LZTS1, TES, HCCS, IGF2R, PITPNM1, ERP29, TAF4B, TIMM22, PDE3B, VPS33B, SLC20A2, DNMT3B, TLCD1, AKAP12, ERCC2, INTS9, RPRML, RRAGD, RBPMS2, RASL11B, PTPRF, SLC9A1, PUS10, TXNDC5, PUS7, SMO, CASP7, ADRA2A, RARRES2, RIMS2, DAGLB, CRABP2, NID1, PDK3, ARID3B, GCLM, BRPF1, GNRH1, RAB23, MYPOP, NRG1, RPL22L1, SNTB2, DSG2, NINL, NUAK1, NHS, PLAGL1, FLYWCH1, SNX25, SYTL3, PRKD2, ERBB2, CD320, MXRA8, DUSP7, KLF10, PPIE, PRIM2, FILIP1, MYO1D, ABCF1, FRZB, GALK1, PPM1M, POLE2, IKBIP, TMEM14C, RGS7, ANGPTL1, LRRN1, WRN, PIP4K2A, CKS2, FLT4, LAMB1, SORD, GEMIN4, CNTFR, MRTO4, NUP188, HDAC5, TIAM2, PCSK4, SIRT2, RPP25
